Paper: PMC9433570
Source: Rummagene, which extracts columns of genes from supplementary tables. Genes are given as human symbols even where the study used another organism, and not in the table's order.

Column: fimmu-13-922173.nxml--Gene_names
Caption: by CHI3L1, and Homo_sapiens_newGene_17088. The top 10 up- and downregulated genes are shown in **Table 2**  The top 10 upregulated and downregulated genes in M2CM treated NPCsUpregulated genesEHFTFPI2LYPD1CXCL3IL6CXCL6PDE7BIFI6TMEM158CXCL1Downregulated genesHomo_sapiens_newGene_100589CHI3L1Homo_sapiens_newGene_17088ALDH3A1KCNB1Homo_sapiens_newGene_123586ITIH5CLEC3BHomo_sapiens_newGene_35847SLC47A2
Genes (16): ALDH3A1 CHI3L1 CLEC3B CXCL1 CXCL3 CXCL6 EHF IFI6 IL6 ITIH5 KCNB1 LYPD1 PDE7B SLC47A2 TFPI2 TMEM158
